Paper: PMC8437588
Source: Rummagene, which extracts columns of genes from supplementary tables. Genes are given as human symbols even where the study used another organism, and not in the table's order.

Column: OMCL2021-4847941.nxml--Receptor
Caption: receptor, mentioning other receptors with a lesser expression and minor characterization in the literature (**Table 2**)  Bile acid receptor distribution and ligandsFXRPXRCARVDRTGR5S1PR2
Genes (5): GPBAR1 NR1H4 NR1I2 S1PR2 VDR
